Paper: PMC2952858
Source: Rummagene, which extracts columns of genes from supplementary tables. Genes are given as human symbols even where the study used another organism, and not in the table's order.

Column: supp_gkq408_TableS2.xls-DNPs-Gene_Name
Caption: Supplementary Data
Genes (620): A2ML1 ABCA10 ABCB7 ABHD11 ABHD17A ACACB ACAD11 ACIN1 ACLY ACP4 ACSF2 ACTN2 ACTR1B ADAM21 ADAM8 ADI1 ADPGK AFM AGAP1 AKAP3 ALDH3B2 ALKBH3 ALMS1 ALPK2 AMOTL2 ANKRD13A ANKS1A ANLN ANO3 APLF APOB APOBEC4 APOL1 ARF3 ARHGAP26 ARK2N ARMC9 ARSD ASB15 ASCC3 ATF7IP2 ATG9B ATP2C2 ATP5PO ATP6V0A4 ATP8A2 ATR ATXN2 AUTS2 BARD1 BEST1 BMP15 BRAT1 BRIP1 BUB1B C1QL2 C5AR1 C5orf34 C6orf15 C8A CAMSAP3 CASR CATSPERB CCDC40 CCDC74B CCDC91 CCHCR1 CCL4 CCND3 CD163L1 CD19 CD3G CDC27 CDH5 CDK7 CDKAL1 CDRT4 CDSN CELSR2 CFAP69 CFC1B CHD1 CHEK1 CHL1 CHRFAM7A CLCNKA CLCNKB CLEC18B CLOCK CNBP CNKSR3 CNR2 COG3 CPA4 CPN2 CR2 CRACD CSAG1 CT45A5 CTHRC1 CUBN CUL7 CYP19A1 CYP2F1 DBNDD2 DBR1 DEFA4 DEFB119 DEFB126 DIP2B DLC1 DLEC1 DMAC2 DMKN DNAAF8 DNAH5 DNAJC1 DNAJC13 DRC5 DRD3 DSE DSP DSPP DUSP5 ECD EHMT1 EIF2AK3 EIF3A EIF5B ELAVL4 EMCN EMILIN2 EML4 EPB41L4A EPCIP ERMARD ERN2 ETAA1 EXO1 EXOC3L4 FAM120A FAM120B FAM135B FAM47C FAT2 FAT4 FBXO47 FBXW5 FCAR FCGBP FCGR2A FCRL5 FCSK FLG FMNL1 FMO2 FOXD4L4 FOXD4L6 FTHL17 GARIN4 GBP4 GCFC2 GCN1 GCNT2 GFM1 GHR GJB7 GLI3 GLIPR1L2 GLYR1 GMDS GOLGA3 GOLGA8G GPATCH4 GPR50 GPR85 GPRC6A GPRIN2 GPSM2 GRAMD4 GREB1 GRID1 GRID2 GRIN3A H2AC14 HADHB HAVCR1 HCLS1 HEATR1 HELZ HELZ2 HEPN1 HLA-A HLA-B HLA-C HLA-DPA1 HLA-DPB1 HLA-DQA1 HLA-DQB1 HLA-DRB5 HLA-F HRNR HSF5 HSPA1A HYDIN IFITM1 IGSF3 IL33R IP6K3 IQUB IRS4 ITGA2B ITIH5 IZUMO1 JAG2 JAGN1 KBTBD7 KCNA5 KCNAB2 KCNJ12 KCNK10 KIAA1614 KIAA2013 KIR2DL1 KLHL38 KLRF1 KNDC1 KNL1 KRT10 KRT14 KRT24 KRT32 KRT77 KRT8 KRTAP10-1 KRTAP10-11 KRTAP10-2 KRTAP10-4 KRTAP10-5 KRTAP10-6 KRTAP12-2 KRTAP4-2 KRTAP5-5 LAMA4 LAMC3 LARP4 LARS1 LCE4A LGALS14 LGALS8 LGMN LHCGR LHFPL2 LILRB3 LILRB5 LPA LRCH4 LRRC15 LRRC18 LRRC49 LRRC8E LRRK1 LRRN1 LSG1 MAB21L4 MAG MAGEA2 MAGEB16 MAGEB2 MAGEC1 MAMDC2 MAP1B MAST1 MDH1B MDN1 METTL22 MFF MICAL1 MINDY4 MIOS MLH3 MLPH MMAB MMUT MOGS MOV10L1 MPP2 MPZL3 MSMO1 MTCL3 MTMR4 MTMR8 MTOR MUC13 MUC17 MUCL1 MX1 MYEF2 MYG1 MYH2 MYH7B MYO3A MYO5A MYO5B MYO5C MYOM2 NACC2 NASP NATD1 NBPF15 NEDD9 NEIL3 NFXL1 NKAIN4 NLRC4 NLRC5 NLRP14 NLRP6 NLRP7 NME8 NOM1 NOTCH1 NPNT NPR3 NPY2R NRAP NRP1 NSL1 NUP88 NWD1 ODF1 OPTN OR10C1 OR10G4 OR10G9 OR10H4 OR13C5 OR13D1 OR13F1 OR13G1 OR13H1 OR14A16 OR1A2 OR1I1 OR2C1 OR2D2 OR2J2 OR2T27 OR2T3 OR2T4 OR2T6 OR4N4 OR4X1 OR4X2 OR51A2 OR51A4 OR51F1 OR52B6 OR52D1 OR5A1 OR5B12 OR5B2 OR5H6 OR5P3 OR5T2 OR6C1 OR6C76 OR6N1 OR6Q1 OR7C2 OR8B3 OR8D1 OR8D4 OR8H2 OR8S1 OR9G1 ORC2 OVGP1 P2RX7 PALLD PALM2AKAP2 PARP4 PCDHA2 PCDHA4 PCDHA9 PCDHB15 PCDHB4 PDCD4 PDE2A PDE4DIP PDPN PDZD2 PEAR1 PEBP4 PEX16 PI4KB PIGQ PIGZ PIK3CG PIWIL4 PKD1 PKD1L1 PKHD1 PKP1 PLCE1 PLEKHG7 PNPLA3 POMT1 POTED PPA2 PPCDC PPEF2 PRAG1 PRAMEF13 PRB4 PRELID1 PRG3 PRICKLE4 PRKCD PRP4K PSAT1 PSD3 PSG2 PSG3 PSG8 PTGER4 PTGFRN PTPRZ1 PXDC1 PYCR3 QRICH2 RAB3GAP1 RAET1E RALY RBM26 RBM46 RDH13 REP15 RFPL1 RMDN2 RNF121 RP1L1 RPN1 RPP21 RTKN2 RTN3 RWDD3 S100A7 SACK1B SAMD15 SCARF2 SDHA SELENOP SEMA7A SEPTIN8 SERPINA5 SETD2 SETX SHROOM4 SIGLEC12 SIN3B SIRPA SIRPB1 SIX5 SLC12A6 SLC12A8 SLC23A2 SLC29A3 SLC34A2 SLC38A10 SLC39A14 SLC39A6 SLC5A12 SLC6A17 SLC6A18 SLC9C1 SLCO1B1 SLX4 SOHLH1 SON SPANXN5 SPATA31H1 SPEN SPESP1 SPIB SPMIP10 SPRR3 SPTA1 SPTLC2 SRGN STAB1 SUCO SYNE1 SYNE2 SYNGR1 SYNJ1 TACR1 TAF3 TANC1 TAS2R16 TAS2R42 TCEAL6 TCF15 TCF19 TCN2 TECPR2 TEDDM1 TEKT4 TELO2 THAP9 THNSL1 TIAM1 TIFA TIMELESS TIPARP TLE1 TLR1 TMBIM4 TMCO4 TMPRSS11B TNFRSF10C TNNI3K TP53BP1 TPSAB1 TPSD1 TRAP1 TRIM33 TRIM36 TRIM50 TRIOBP TRMT13 TRMT2A TRMT6 TRPA1 TRPM3 TSC2 TSPYL6 TTF1 UBC UBXN11 UGT1A7 UGT2B7 UGT8 UMODL1 UNC5B UNC93A USP20 USP34 USP36 USP37 USP5 USP53 UVSSA VARS1 VCF2 VEGFC VIRMA VPS9D1 VSIR WBP2NL WDR17 WDR36 WWC1 XAF1 XPNPEP2 XRCC1 ZBED3 ZBTB33 ZFPM1 ZKSCAN2 ZKSCAN3 ZNF107 ZNF112 ZNF177 ZNF19 ZNF202 ZNF221 ZNF224 ZNF236 ZNF253 ZNF256 ZNF28 ZNF285 ZNF304 ZNF311 ZNF318 ZNF331 ZNF366 ZNF415 ZNF417 ZNF436 ZNF443 ZNF45 ZNF470 ZNF512B ZNF518B ZNF565 ZNF573 ZNF594 ZNF596 ZNF600 ZNF611 ZNF625 ZNF626 ZNF667 ZNF684 ZNF700 ZNF701 ZNF77 ZNF773 ZNF774 ZNF804A ZNF816 ZNF846 ZNF91 ZP3 ZPBP2 ZSCAN20 ZWINT ZZEF1

Column: supp_gkq408_TableS2.xls-TNPs-Gene_Name
Caption: Supplementary Data
Genes (23): AKAP3 AKAP9 ART5 CCDC66 CYP4B1 DEFB126 HLA-DRB5 ITIH5 KLRF1 KRTAP10-1 LENG9 MAGEF1 OR5L2 OR7G3 RAB11FIP1 RPL14 SON SPATC1 SRA1 TRIOBP TUT7 UNC93A VEGFC

Column: gkq408.nxml--TNPs
Caption: this exome. A summary of the mutations found in each gene are shown in **Table 6**  A summary of the DNPs and TNPs found in the glioblastoma U87 exomeGene NameALPK2LAMC2RASGEF1CFAM59APROM2ZKSCAN1PPP3CBHUWE1
Genes (51): ABL2 ADAMTSL3 BARD1 BLTP2 CCL13 CDC27 CDSN CSAG1 CUL7 CYC1 DAAM1 DDB2 DLC1 DMD DSPP DUSP5 HSPA2 IL33R JAG2 KRTAP10-6 KRTAP12-2 LRRK1 MAGEA2 MAGEA2B MAGEC1 MAPK4 MED12L MYO3A NLRP13 NLRP6 OR10G4 PASD1 PCDH12 PDE4DIP PIGQ PRG3 PRODH SACS SERPINA5 SHROOM4 SNW1 ST13 STAG2 SYNJ1 TCF15 TENT5D TRIM50 VCF2 ZBTB33 ZNF555 ZNF626

Column: gkq408.nxml--Unnamed_4
Genes (8): ALPK2 GAREM1 HUWE1 LAMC2 PPP3CB PROM2 RASGEF1C ZKSCAN1
